Paper: PMC10154213
Source: Rummagene, which extracts columns of genes from supplementary tables. Genes are given as human symbols even where the study used another organism, and not in the table's order.

Column: 43587_2023_379_MOESM2_ESM.xlsx-Supplementary_Table_3-Unnamed_6
Caption: young and old individuals after inactivated SARS-CoV-2 vaccine administration, we recruited a cohort of **1**  Supplementary Tables 1–10
Genes (2130): CCL28 TEX30 MNDA NCF1 PAPLN SLAMF6 IFI44L OXSM GSPT1 FDXR PALD1 SEMA7A RASGEF1B SPOCK2 GOLGA8O DDX11 CCR1 NLRP6 RRM1 PGM5 HARBI1 CDH3 EHD3 ARL3 VSTM4 ATP1B2 ARID5A GSN PATJ FLT3LG RAB34 LRRC8D NUFIP1 RPH3A CES1 FGD4 CDH23 EDAR PLXNC1 CDC25C FLT3 CDKN2C NECTIN2 MEX3A FAM133B BRICD5 ARHGAP24 CPNE8 CHD1 ABLIM1 PRKCG PPP1CB UACA PLBD1 TRMT10C CTSO AOAH PDLIM7 MAIP1 PGAP1 PAWR SHF DTX3L PNKD ANPEP ZXDA HAL TIMP1 LYST MOSPD2 TNFRSF13B PINX1 ZNF587B CASS4 PAQR8 NFIC MEF2C RABGEF1 MKI67 ADTRP CXXC5 RHBDD2 RCBTB2 ITGA2B CIB3 PLCL1 GPAT2 TMEM127 CLEC10A NINL P2RX5 PRR5L AGAP1 MRPL18 MFSD1 SMCO4 ELAPOR2 FBN2 CXXC4 ZNF880 GPR157 INSR DHX9 SPRY1 SLC37A2 LIN52 LDHD SELENOS CBL SHISA8 ICOSLG SCD5 CTSC SAP30BP WBP1L HAPLN3 CTBP2 ANKRD37 HPSE SLC39A8 DOC2B PHLPP1 GIMAP8 KBTBD11 PXDC1 SLC35F6 CCR2 CEP170B ZNF669 TMEM156 RGPD5 MRM3 ABHD2 GP9 IPCEF1 BIRC3 ORM2 ATP13A3 ASF1B SIRPB2 VNN2 ZNF469 FBXO2 RUFY4 NEURL1 LTBR MAPK8IP1 CD74 ZNF337 YARS2 ZNF273 ABTB2 CD82 PDE4B DGKG TTYH3 MYO1B RIN2 ZNF81 TNFSF10 EFL1 SLC8A1 DPH3 ADGRG3 JOSD1 DIRAS1 RBM48 TCEA3 CEACAM4 DEFA3 SLC19A1 DDX60 GEM PRSS57 FUCA2 B4GALNT4 SLC2A6 FAR2 METAP1D NOP58 ITSN1 LIG4 QRSL1 TPPP RECQL4 LRG1 MACROD2 MFHAS1 ACSL1 PACSIN1 CD160 ADAM19 LILRB4 NEU4 TAPT1 FAM86B1 CEP126 ALG11 ELL2 ADRA2B CAVIN2 GLRX GIMAP7 SERINC2 IRGQ SH3BP4 QNG1 SSBP2 NLRC4 RGS19 POLR1H EIF4E3 SAP30 PDZD4 NCS1 ADAMTSL4 SV2A GTPBP1 NR1H2 HLA-DMA IRS1 SLAMF7 SH3BGRL2 SPINT1 SOX4 AEN LGALS2 TRMO PFKFB3 RGS18 NR4A3 TRIB1 DIABLO NEDD4 SMAD6 PMEPA1 VNN1 GRK3 PRF1 EPHX2 ETV6 GAB1 TMEM86A VAV2 FMNL2 B3GNT5 KLHL26 CHST14 CD1A STARD8 ICAM1 FNDC5 LST1 H2BC18 MID1IP1 OSBPL10 CC2D2A CXCL2 EPHA2 MYO7B SLC49A3 CHRNB1 RFWD3 KYAT1 SPIB FAAH2 MYO1F CLEC4E LOXL3 TMED8 PELI1 PECAM1 CIMIP2A BCAS4 FAM184A PGRMC2 TNNT3 PHF5A COL13A1 NRG1 PLEKHG1 LRRC73 CR1 DRAM1 TKTL1 ACP2 SPON2 IL2RA APOBEC3F GK5 NLRP12 RANBP2 ARPC5 TUBB1 CFP CHAC1 TUBB3 IL1RN CLEC4F EDA DOLK QRICH2 LGALS9B SPHK1 WDR27 NINJ1 MPIG6B RABIF LARGE1 MATN1 TDRD9 TULP2 SLC16A3 SIRPB1 MAP3K21 SLC30A1 ZNF436 SMAP2 WDFY4 NCAM1 PDGFD ITGB3 HSPA1B SPNS3 ITPRIPL2 MEGF9 H1-0 ZNRF1 DMXL2 INPP4A FAM78A G3BP2 MTCL1 CA6 FUT8 SAFB2 NCAPH2 EMILIN2 LY9 CLU HOXB2 CLEC1B HIP1 IGF2R BLNK LILRA6 MMP17 SNX9 COL9A3 NRARP SH2D2A TUB STRADB TRIM13 TBC1D31 RETN SNX18 TZMP1 PLOD1 EIF1B JAM3 SIK1 ZSCAN18 TNFSF13B SAMD3 ZNF559 BCKDHA TG KIAA1671 HBA2 MT1G MOSMO NBEA LDAH TPD52 ABI3 NHSL2 GALR2 ARSJ BCAT1 TICAM1 HOXB4 CNTLN PTGER4 PDE6G TAF4B CCL3L3 F5 C1orf162 NR1D1 FANCL HLA-DPB1 HMGB3 S100B TOE1 SULF2 FTH1 LYN CCDC43 CYP2D6 LAIR1 PHACTR1 TNFRSF10A EVI2A MEFV NGDN HAUS2 LGALS3 KLHL25 PTCH1 FCGR2A MPEG1 SGMS2 ZNF667 LPCAT2 ZDBF2 PTP4A1 VMO1 FCHO2 RRM2 CCDC149 GPX3 GK HVCN1 CD180 KLHDC8B S1PR3 RAE1 SERPINF1 HLA-DPA1 TMEM63C MSRB1 PLAUR HCK GALNT12 VANGL1 C3AR1 IL6ST KCTD15 NFKBID CD300H KEAP1 SETD7 MRPL24 SLC25A20 GPR35 PTPRK LGR6 NOG CASZ1 CD19 BEX2 IFI30 ZBTB34 EGR3 OTUD6B CLCN5 SERPINB2 ZMYND15 ZDHHC23 CRIP2 IL2RB SNRPG USP6NL CCDC184 ATP10D GYS1 PRPF4 SLC35E4 ARHGAP22 PODN COBLL1 POU2AF1 TBC1D8 RAB15 SLC71A2 TAF5 FLNB FGL2 RGS3 SWAP70 ATAD2 SEMA4C GIMAP4 ASCL2 ZNF589 MYCL ADGRG1 PNO1 LRRC32 FADS3 HES4 RASGRP3 SC5D STYXL1 MKKS DHODH TWNK GTF2B TSPAN33 GPC2 SLC35A2 BACH2 OLR1 CFAP210 ADPRH DGKK PER1 ADAMTS1 ARL4C ZNF623 CDC42EP1 PDGFRB KLF4 HCAR2 MYLK SIGLEC15 TSHZ3 TMEM176B DCBLD1 DPYSL2 HSPE1 ARC PYHIN1 CD72 LAMB3 TSPYL5 CHST13 RXRA EMC9 IQCN LPCAT1 ZBTB32 STMN1 ZNF784 SUSD2 ERFL MARCKSL1 LRATD2 DGAT2 PIK3CA PYGL SNX22 TNXB AFF3 SCART1 SERPINH1 NOP2 GAS6 FAM167A AKAP5 HEATR5A SGK2 HCAR3 PTGIR RPS6KA2 FCRL1 SLC43A2 TMOD2 TNFRSF1A RUBCNL OMG SNAI3 PTGER2 TSC22D3 GLT1D1 OAS1 PLA2G7 MAGEF1 SLC16A10 MRPL23 FBXW7 NUAK1 LILRB3 LOC389831 BEND2 NFE2 UCP3 ORAI3 RIN1 SLC29A1 LMTK1 MGAT1 KLF1 GSPT2 SYN1 DAGLA COX6A1 TNFRSF18 AGO4 BTK LAIR2 FGR EOMES HSPH1 ZNF595 FRMPD3 CROCC2 PTTG1 MCC HGF SLCO4C1 CD244 GNG7 MYORG SDK2 CDK14 TAMALIN TMEM126A SLC14A1 TJP3 ZNF417 ORAI2 WARS1 SLC1A4 SYNPO PLAU UBN2 ADM TKTL2 FZR1 NEIL1 ABTB3 ZNF165 GRWD1 MRPL38 CCDC200 IL1R1 ACVR2B PRXL2C CAMK2D SEMA4B SULT1B1 THBS1 ZNF10 TPPP3 DPP4 ZEB1 PPT2 GABARAPL1 CXCR4 HOMER3 L1CAM COL5A3 MAPRE3 IGF1R P2RY10 ZNF618 ZNF586 PRAM1 WNT7A SLC25A40 CTSL SMYD5 ZNG1F TCF4 ARK2C E2F5 SLC22A17 NIBAN3 ZNF184 CLEC12A ORM1 FBLN7 TIMM10B DOCK5 CX3CR1 LILRB1 CD1D ARHGEF3 RASD2 KCNG1 CD200 NLGN2 ZBTB7B H2AC20 MSR1 ZSWIM4 FAM153A MYADM B4GALT6 ZC3H12D HSPA2 PPP1R2C STRBP P2RY2 UNC5B RASSF4 EVI5 POFUT2 SLC16A1 EPB41L5 SPATS2L NHS SIGLEC7 B3GNT7 PERP GOLM1 ADGRG5 TXLNG SLC4A3 TMEM176A EFCAB12 THBD ASGR1 TLR5 ID1 LCN8 IL21R SERPING1 CTLA4 CTSS PGBD5 JAKMIP2 KCNH8 PPBP MMP25 SLC24A4 TBXAS1 NKX3-1 PRICKLE3 KLRK1 TIMM23 RASD1 HLA-DRB1 FCER2 CD36 ZNF776 MGAT5 UTS2 PHOSPHO1 TNFRSF8 DTX4 SLC6A13 KCNMA1 LIN7C JAG1 PRPS1 COL9A2 SRA1 CCSER1 TYMP ELOVL6 B3GAT1 PAPSS2 CPVL SNX16 ZNF765 SHISA4 TMEM40 GAPT MARCO ODC1 ZNF430 GTF2H2C FHIT DNAJB1 LDHAL6A RNF157 DOHH LCORL JUP PIK3AP1 TSPYL2 AP1S3 NFIX DDI2 FCAR CBR1 BASP1 STK3 ZNF14 ZNF701 MRPS18A HEBP1 ADAM28 PURB SLC15A2 FARP2 BCL3 PTGES SCN11A MTNAP1 ZNF614 TOGARAM2 CATSPER1 CR2 AQP9 ITM2C TMEM119 NREP SMUG1 MAD2L1BP NID1 AKAP19 TGM2 ZNF845 C1orf198 KLHL29 ALCAM LEPROTL1 LDLR GAS2L1 CERCAM SNAP29 NCF2 ZC2HC1A RGPD6 MARS2 WDR4 L3MBTL4 PALS2 BEND4 RND1 HDAC9 CTTN MRPL47 SCN3A HSPA6 CPQ GFI1 NDST1 FCRL2 PLAGL1 MICOS10 VSIG1 GIMAP5 MTARC1 CDA KRT73 CPM PIM1 WEE1 HSPD1 PAX5 CLEC17A CCR7 EXTL3 DDR1 TMEM150B ZNF526 C12orf42 H1-4 MAL HHEX GPR141 CD83 GMPPB PANK1 ZNF697 KCNE3 ASIC3 MIX23 SMIM35 CRYGS CCR4 RCHY1 SERF1B TNK1 MEGF6 PZP PPP1R3D MAP1A TST PPARA CXCR5 RHOC NBPF3 TCAIM EPB41L3 PSRC1 DENND4A PLXNA2 SNX29 SNAI1 TMT1A FGD1 ESS2 BOK DHCR7 FOXO3 AKAP6 ITGAD P2RX1 PCTP SOX15 RNMT HSPA8 APOBEC3A FAM111B CXCR3 GOLGA8R PFKFB2 F13A1 CTNND1 MYOM1 H2AC8 TMEM167B ANKRD50 PBLD SIRPA SERPINA1 CYFIP1 PRKCZ TPCN2 MGAM RAB3IP DLL1 FEZ1 ADGRE2 ARL6IP1 SMIM11 UNC5A SNX32 LAMC1 SPIN4 ATP9A MS4A6A PRDX1 NASP ZSCAN29 GAS7 EEIG1 TUBA1B MRPS22 TMTC1 HRH2 EAF2 FZD1 TBC1D2 COL4A2 OSR2 PLEKHG6 CAT STAP1 PHLDB3 CLEC4D BSDC1 AP3M2 CASP1 NTMT1 NR4A2 ADAMDEC1 MS4A14 MLC1 CHST2 VCAN DNAJC2 SQLE SLC15A3 RAB11FIP1 PPP1R3F TOB2 QSOX2 KICS2 TCN2 CD37 TMEM123 NFATC4 HIBADH SPAG1 AP4M1 MC1R SNX2 KDM6B DIP2A CNKSR2 HOXB3 YEATS4 TMC4 ACSM3 SLC31A1 LDLRAD3 PLIN2 SH2D1B IZUMO4 CACFD1 TFB2M MYL9 H2BC4 ICOS INPP4B MATR3 KLF6 SNX21 ZNF805 ZNF891 EGR1 TLN1 ABCA1 SLX4IP CD33 GPR171 ZMIZ1 KDM1B NAIP BLK ZNF358 PTAFR QPCT EIF2AK3 SESN3 SECTM1 IRF5 TMEM154 XCL2 CXCL16 NUP88 ZNF213 C10orf88 ID3 MCAT KCNMB1 SBDS C1orf115 THEMIS RTL6 SLCO4A1 RHOV EMP1 SLC25A4 HAVCR2 CD70 TMEM187 PTPRS SCML1 GPN1 SDE2 COQ10A KLRG1 SNX8 LMNA MED9 GPR132 PRKCE TUBB4A PLEKHG5 TBC1D15 DACT1 ZNF675 SHC2 FRS3 SLC46A2 PADI2 ISCA1 BAG3 MYBL2 CPNE2 VPS37B ITGA3 HSD17B4 MMP23B NCOA3 PDE4D WNT10A FZD2 SLC22A15 HBB CENPH CA14 CLDN2 PTGDS COL1A1 RPS29 GGACT ALDOC DNASE2 LILRA2 MCOLN1 USP2 HOOK1 ESR1 SLC7A7 CACNA1F ARFIP1 POU2F2 DYRK3 PBX4 BRI3 SPIRE2 IGF2BP2 UGDH PLEK2 ADAP2 ZNF280C NTSR1 PF4V1 CRY2 WLS HABP4 CFAP20 ZMYND10 MACIR GSTO1 BHLHE40 WDR35 TMA16 SPEG KRT72 RAMP1 JCHAIN FRAT1 MGLL ZNF324 HLA-DOA IRF4 CREB5 SESTD1 PHLDA2 ADCY9 RGMB SERPINE1 HIPK1 LIMA1 PAM16 CD274 GPNMB CD8B GABPB1 TBC1D16 SLC25A34 KYNU DTHD1 TNNT1 PPP4R3A NUDCD1 TIPE2 GNAZ GPR183 SLC27A3 SNRPN SLC36A3 FFAR1 SNX10 DYNC2I2 HNMT ZNF689 FAM222A ZFP14 XRCC4 ZNF350 BLVRB OBSCN SMN2 DDIT3 LRRN2 IQSEC2 CKS2 KLRD1 ARHGAP31 RRAD CCNT1 SLC9A7 GSTO2 HLA-DRB5 TEAD2 LILRB2 CLEC12B ZNF710 ZNF43 SAMD9L ADGRE3 CNGA4 DHFR CLMN DIAPH3 ZNF134 CCR5 DNAJA4 PDK4 NR2C2AP TNFRSF10D SHLD3 PHF13 RAB32 P2RY13 HK3 GTF2H2 ADK DES ZMYND12 TMEM170B MS4A1 IRF8 CD3G SPECC1 PCDH9 IL32 SPEF2 MRAS BAHCC1 TOP6BL CORO2B PARM1 KIAA0930 OTUD7B SIGLEC1 LILRA1 PNMA3 MLF1 CNR2 RIDA LRRC56 WBP11 SLC4A10 TNS1 RGS9 SLC33A1 ARSG RIC8B KIF23 MAP9 CD14 USP28 LILRB5 NGFR BCLAF1P2 SGCE C16orf54 C4orf50 TFIP11 NIPAL4 EOLA1 UBTD2 MAK16 RETREG1 FADS1 SPAG4 SCLT1 CCL4L2 S100A8 S1PR2 SLC5A6 ARAP3 SLC16A7 PLXNB2 ARHGEF10L JDP2 BEST1 TNFRSF11A RASL11A KCNJ14 OXNAD1 BNC2 GPR101 UBQLN4 CMTM5 GNE PALLD SKI DUSP14 DCTN6 CCND1 COL19A1 WFS1 ABCD2 MYO1C CHD7 CLIC3 LOC124903372 KIF20B ITGAM NAAA IL4R SLC17A7 GZMK VMA12 ZNF844 FHL3 TSPAN13 IL6 LMO2 ADM5 GCSAM TTC22 NHLRC3 GIMAP1 CTSW HMGCS1 RAB44 BEGAIN SEC22C LIF CACNA1I TRIQK SMN1 BCAS2 MAFA ABHD6 HSPA9 COL4A3 KIAA0513 COLQ KIR2DL4 RAB27B ERBB2 MYO6 TRPV4 PRX CCDC146 BCKDK TXNDC11 AKR1C8 TENM1 LONRF3 MSRB2 BIN3 SHISA2 TRABD2A CEBPD LACC1 HLA-DQA2 CDKN2AIP ADARB1 RBBP5 TCF7L2 VENTX CDCA7L IFNGR2 GNB4 VPREB3 MAPRE2 CMKLR1 CD300LF TLR7 OLFM1 BCKDHB SIGLEC9 KCNS1 HMGN5 CXCL8 NUGGC GGA2 DNAAF1 CD302 CCDC18 VDR RAB30 TSPOAP1 EBF1 TMPPE NFE2L3 GCA MCF2L TASL LRP1 TRMT61A GRAP PSEN2 MT1E SEPTIN4 GCNT2 PCNA DTX1 CTNNA1 HMOX1 GM2A LRRC25 PWP2 CD86 CD40 TRAF4 HOXC4 LGALS9C CARMIL1 B4GAT1 JKAMP CHST7 LENG8 RHOH CYP1B1 SORT1 HK2 APBB2 G0S2 OSTM1 HES1 LILRA4 DNAJB4 ZNF296 DAPK1 ITPRIPL1 ALKAL2 CD79B FCGR3B DSE PABPC3 YJEFN3 ARHGEF28 ZNF25 ADNP2 PGLYRP2 COL8A2 YBX3 GPBAR1 IDH1 BTG2 N4BP3 FNIP2 CCL20 GAB2 CHST15 NRP1 SCCPDH MN1 SLC39A14 SAPCD2 TLR6 TGFA TP53INP1 CENPK TSLIG2 LPAR6 LAPTM4B BACH1 RNASE2 HLA-DRA BPGM H1-2 TMEM52B IGFBP4 CALHM6 NMB KLHL14 GAB3 MED6 TNFSF14 SLC4A8 MTFR2 ZNF529 HSP90AA1 TGFBI LDB3 DST DSCC1 MMP9 FCRL6 SYTL3 ZNF460 SIPA1L2 GLUL RRM2B DNAL1 HIP1R KRT86 MARCKS PDE4C MPZL1 PLXNA4 PLK2 THEMIS2 WARS2 CLSPN C5AR2 TMCC2 P2RY12 MRPL32 SLC5A3 RPS6KL1 YPEL5 NEXN TARS1 TNFSF13 HAAO BCL2 DDX20 CD93 C5AR1 PEAR1 EZR SASH1 OSM KNDC1 EAF1 FBP1 CXCR2 DENND5B SH2B2 RAB31 FCGR1A TCEANC2 DSC2 TOR4A SYAP1 NCR1 SRC PCDHGA9 GZMA PTPRO CCDC174 H2BC8 TCL1A ZNF473 LOC102724428 NLGN3 NDUFA11 MGST1 TLR8 DCAF12 FUT7 RLF ACKR3 RNASE6 HBEGF ABCG1 PILRA GSDMA GOLGA8N PIK3R3 TNFAIP3 RLIM DNAJB13 ZNF678 SAMD4A MAP3K20 TIMP2 SPARC FZD7 DYNC2H1 ZFHX3 NLRP3 USP9Y PCSK1N IDI1 TLR1 KRT10 UBL4A AHCYL1 MB21D2 RAD51C LRRK2 ADGRA2 IL18R1 VEGFA ROGDI GOLGA5 NAF1 WFIKKN1 SIRPG CSF2RA NOTCH4 SLC7A1 SUSD4 NDUFA8 RB1 MOB4 TMEM51 TP53BP2 PIP4P2 ULK2 CENPU FCGR3A TIFA DDX27 FGD2 MVK CBLN3 SLC29A2 FAM53C ANKDD1A DCPH1 BMP2K AREG SAV1 DDX47 RNF139 MRC2 GNAL EVA1B OR2B11 SEMA4A TSPYL4 PPM1L PIM3 SNX30 DTX3 SLC45A3 PHF23 PPIF HIC1 IFT57 ZNF329 CCDC50 SEC14L5 FCGR2B ZNF605 PLXDC2 WDR55 MEX3B TRIM35 SPN EPOP HSPA1A ZNF773 RNF13 ANXA4 JADE3 GCNT1 PKIG H2BC5 NT5DC3 ZNF703 TBC1D3D ABCB4 SLC33A2 ADGRE1 PODXL VASN ARHGAP32 CLMB METTL15 OSBPL11 FADS2 CRYZ GOLIM4 SIGLEC10 SEC14L2 PDCD1 CDK6 CRYBG3 JMY F2R HPCAL4 PTGDR LTB NFAM1 DYNLT4 TCTN1 CFAP44 AMPD3 CEP76 CORO6 CLCN4 UEVLD S100A12 MERTK UBE2E2 GPR84 PGBD2 SPTB TALDO1 ITPR1 PTPN4 RNASE4 CYBRD1 CLEC7A NME8 MCM8 GNA15 MCM6 UBXN2B MYOM2 FBXO21 CPT1A CLEC11A NAGA TLR2 MARCHF1 ACOT13 CYBB CFH FFAR2 LSR POFUT4 MGST2 ZNF256 ZHX3 GPRASP1 LYPD3 TPST1 MUL1 SMIM14 HLA-DMB SIPA1L3 MYBL1 EPPK1 LAT2 WDR47 LAMB2 POU3F1 PPCDC HPS3 SPON1 COL18A1 GSTM3 FCRL5 TMEM171 RAB20 B9D2 MITF TNFRSF21 AHR HEATR9 EMX1 PPP1R18 ADD2 ABCC3 STX7 BMF EIF3C SCARB1 CLK4 XAF1 CTPS1 BORA SHTN1 SNX27 CNTNAP2 PDCD4 ADRB1 FSCN1 NOMO3 PRMT2IP C19orf47 MZB1 FASLG SLC22A23 C1QA ACP3 SLC12A2 ACP5 CTH CSF2 KHDRBS2 SLC1A7 IL12A CENPC RBP7 LY75 CAPN5 SORD SNCA ZNF888 NPIPB4 RNF39 ZDHHC1 RDH10 CD163 IL18RAP MAP3K9 CCDC141 EPHB2 CHMP7 ETNK2 CSF1R KIFC3 DNAI3 INAFM2 FASN CFD ATP5PO EGR4 DOCK4 RHOB RNF135 SH3YL1 RTL8A BATF2 GNS MS4A7 PIGM RHOBTB3 ZNF136 PRSS23 CHCHD7 DAB2 PF4 KANK3 SLC2A5 NMUR1 NFKB1 DUSP4 ASGR2 SYK FABP5 RHOU LGMN CD59 LPAR1 AMN TRIM69 ALDH3B1 RENBP SERPINI1 FASTKD2 MICAL3 RILP CSF2RB DUSP8 KANSL2 TMEM86B IMPA2 H3-5 TMBIM4 GPR18 KCTD6 ALOX5 VASH1 EMC8 AXIN2 GIMAP6 RASGRP4 GPR68 OLIG1 IRS2 SEMA3B DNASE1 RAB43 PIK3IP1 HSPB1 FGFBP2 GATA1 PVR FPR1 GBGT1 CDK20 GLB1 YJU2 CD300A CCNB1 AVIL APOBR IL1A TYROBP POMZP3 HUS1B GSTM1 DYNC1I2 ARHGAP18 ERCC6L PRMT9 TNFAIP6 LIPN AUTS2 NPAS2 HLX RALB PPP1R26 EFNB2 SOCS3 DDX24 EML6 IBA57 MS4A4A SLC29A3 LTK CMC1 LMO7 ZNF154 CFAP36 SLC2A3 MYH10 GPATCH4 SACK1F ALDH2 GPR55 NLN TMEM243 FCER1A SLFN5 CD8A DYNLL1 KMT5C ZNF8 PEG10 RPS26 CFAP45 FZD3 RIC3 KLRC1 SNAPC3 NQO1 DEXI CD300C ZNF571 CDK19 IL17RC ATP1B3 IL4I1 ZC3H12C NME4 KIR2DL3 CORO7 RELB CDK16 ASAH1 SGCD LFNG RUVBL2 ANKRD33B TRPV1 CCDC191 GFOD1 MCEMP1 TIPARP COL6A1 EGLN2 RIPK2 SIGLEC14 BANK1 SLC7A5 SOCS6 DIPK1B STAC3 ARIH1 LZTS3 GNG11 TGFBR3 IFITM10 AMPD2 FCN1 OPRL1 TREML1 LBHD1 CELSR1 RGCC ZNF331 CD300E HILPDA NEK6 FBLN2 KLF5 NELL2 KIR2DL1 SEL1L3 FAM229A CCNH FOSL2 PSAP MYOF BCL7A FPR2 PADI4 LARGE2 GASK1B GNA12 IRAK3 HSPG2 VCAM1 ZNF831 TNNI2 MATCAP2 LIPA C10orf105 ZNF821 PBXIP1 STEAP4 RCAN3 SPIN3 NFKBIE CPPED1 CREM PRDM4 PNPLA7 PID1 RACGAP1 EPAS1 AIF1 CSKMT ZNF385A LOC102723996 FFAR3 RPS17 TNFRSF1B IRF2 CAP1 RAB22A ABLIM3 STX6 C1QTNF6 IRAK2 SEMA3C ICMT GZF1 GPR162 CHRNA2 SLC22A4 ELP3 A2M ARPIN CYB5A SNX33 KIR3DL1 CD9 GLTP GADD45G FTL MAF TEX14 CNN3 SCRN1 AGPAT5 USP36 POFUT3 CCDC7 ZBTB37 ZNF250 COLGALT2 RADX ESRP2 JAG2 HLA-DQB1 MINPP1 CARD6 OTOF CD300LB SLC26A2 ENG GADD45A TNFRSF13C ST14 PLPP5 BCORL1 PARD6A DBNDD1 ERVK3-1 ZNF441 CTSB SLFN12L PDE4A SLC16A6 ZNF185 NRIP1 NT5E RCAN1 YIPF5 MID2 GSKIP SLC4A4 LRRC71 SKAP2 OAS3 ZNF232 CDKN1C SHROOM1 SEMA6B KLHDC10 DOK3 RALGPS2 C5orf58 NPL SOCS2 UAP1L1 CALHM2 MILR1 RASL11B BST1 LRFN3 SCIMP PLEKHG3 FAM217B SLC35D1 CYP27A1 SYTL2 DNAH14 EIF3CL SLC36A1 ARAP1 NSMCE3 ARMH1 OSER1 RNF125 XCL1 SPSB1 ZNF813 GRINA LAMA5 POLR3E SLA2 CHPT1 CD24 MED26 LYPLA1 SCAI RNF217 SEMA6C KBTBD7 LY86 POLR1C FKBP4 PROK2 CCRL2 IFITM3 CD22 HID1 SLC2A14 GTPBP4 CYP2S1 AKR1C3 FAM177A1 GLB1L IGSF6 AMIGO1 PIM2 POGLUT3 HIVEP3 SH3RF1 ALDH1A1 BIVM TP53INP2 ZSWIM1 RTN1 METTL4 MAGEE1 SLBP GOLGA7B NME2 CD79A GUCD1 TSHZ2 TREM1 PIGP LYL1 SH2D3C PLCXD2 SHMT1 SP1 MTMR6 PHLDB1 ZMAT1 FAM20C LILRA5 AK5 MDK CRISPLD2 GPX1 CKAP4 ZFP69 HAS3 SOX13

Column: 43587_2023_379_MOESM2_ESM.xlsx-Supplementary_Table_3-Unnamed_7
Caption: young and old individuals after inactivated SARS-CoV-2 vaccine administration, we recruited a cohort of **1**  Supplementary Tables 1–10
Genes (2134): SLC2A5 PYHIN1 MTCL1 GPR55 NBEA SIGLEC15 ZNF623 FABP5 EPOP HSP90AA1 CALHM2 NAIP AEN LRRC8D TGFBI ZNF165 GCNT2 ZHX3 TGFBR3 GNA15 ESRP2 CTPS1 EOLA1 TNFRSF11A ADRA2B SPAG4 KIAA1671 FARP2 HAS3 TMEM51 SDK2 GPATCH4 SPN CLCN5 TNFRSF10A TMEM63C GIMAP1 KEAP1 UACA ZNF296 NCOA3 CYFIP1 RCAN1 TRAF4 ZBTB37 HOXB3 CHAC1 TMCC2 BTK MTARC1 CLU ATP1B2 KANK3 RTL6 PACSIN1 KIFC3 FRMPD3 CAT OXSM ITSN1 PTTG1 ZNF888 LRRC25 AFF3 SEMA4B PDE4B DIRAS1 LDLR RNASE4 LCN8 RIPK2 NLRP12 EDAR SECTM1 ACSM3 EAF2 MYH10 SBDS NKX3-1 SMIM35 VASN SCML1 BEX2 CCL28 HID1 SP1 FAM177A1 PABPC3 GFI1 TJP3 ISCA1 NPL CCNT1 KBTBD7 IGSF6 EFL1 CHRNB1 LEPROTL1 TNFRSF10D CD79A MS4A4A AVIL MRPL32 VAV2 SLC8A1 ZNF385A GPR68 FCAR ZNF358 EMP1 SIK1 SLC35D1 SLC2A14 CCR2 LPAR6 TNFRSF13C PTPN4 ZNF571 S1PR2 PNO1 RCAN3 STK3 TYMP NTMT1 ZNF845 CFAP45 TPPP3 RHOU RAMP1 IL21R TXLNG POGLUT3 SLAMF6 GCNT1 PCSK1N SPECC1 MEX3A AP3M2 CDC42EP1 IL4R LDLRAD3 SCCPDH RIC8B TMEM167B SORD GK5 SLC19A1 ABCA1 TMED8 PRKCE POU3F1 EMILIN2 CDK16 TUBA1B SKAP2 BIVM SPON1 CSF2 MAPRE2 CNKSR2 HPCAL4 TSPAN33 UEVLD SLAMF7 SLC35A2 IZUMO4 DNAJB1 RTL8A SLC9A7 CDK19 TAF4B BIN3 IRF5 STYXL1 RAB43 ETV6 TBC1D2 KNDC1 BIRC3 VSTM4 ZNF280C EZR ARHGAP31 DDX60 KLHDC8B DMXL2 ANXA4 EPPK1 CD24 KRT73 RRAD AKR1C8 SOCS6 B4GAT1 SLC45A3 SH3BP4 ORM2 HGF FEZ1 CNN3 GSTO2 SH2B2 NBPF3 FMNL2 EGLN2 XCL2 EGR3 ZNF436 MCM8 OSBPL10 DOCK5 GTF2H2 CCRL2 LRP1 KBTBD11 YIPF5 RUBCNL PALD1 POFUT2 GGA2 LRRC71 DIP2A CD86 MGAT1 PKIG TCEA3 GSPT1 MAGEE1 CXXC4 RASSF4 VCAM1 TBC1D8 GIMAP7 RALB EHD3 MYOM2 MGST2 SLC25A4 ADAMTS1 SOX4 GFOD1 PLCXD2 CHST7 MCM6 SIGLEC14 CD300C FCRL1 POU2F2 GNE FGL2 FAM184A COL8A2 WBP1L CR1 APOBEC3A ZNF337 ZNF184 CENPK IRGQ GLT1D1 LIPN RGS19 DOCK4 DYNC2H1 LDB3 MOSMO DDX27 SMUG1 LRRN2 CR2 KYNU SLCO4C1 ASGR2 ITPRIPL1 TNFRSF18 LIN7C SNX10 SLC22A17 C5orf58 HBA2 RND1 PSAP SLBP HSPA2 RGMB TNFRSF1B CD33 CHST15 IFITM3 HBB C1QTNF6 MT-ND1 ANKDD1A CLEC4D IRS1 PRR5L LBHD1 NLRP3 NLGN3 WBP11 RGPD6 SPIN4 HMGB3 KCNG1 NGDN GEM MARCKS YARS2 CD22 BLK ABLIM1 TIMM10B ORAI2 CCL4L2 SH3YL1 ZNF526 WNT10A FAM86B1 AQP9 WDFY4 OLR1 EIF1B PLXNA2 AKR1C3 TREM1 ZSCAN18 MEF2C ITPR1 CARD6 RAB20 MACIR INAFM2 ZNF669 SAMD3 MSR1 EGR1 NFKB1 C1orf115 RIC3 CCNH RADX NME2 ABLIM3 LGALS9B PLAGL1 ZSCAN29 SPRY1 P2RY13 ITGB3 PPIF B3GNT7 BCL2 CES1 LILRA6 ZNF232 NEURL1 SPEF2 SNX16 HILPDA TRMT61A GSTM1 TMT1A MDK PURB RCHY1 ZNF8 IL6ST ALG11 FADS3 TMC4 RAB15 BEND4 LRFN3 CLIC3 TMEM123 RGPD5 MCOLN1 SMAD6 C16orf54 CSF2RA MAK16 ADGRA2 ALCAM PLIN2 NPIPB4 TPCN2 GLUL MAP3K20 MEFV ZNF805 ANPEP RETN UAP1L1 ADGRE3 PFKFB2 MIX23 H2BC18 BAHCC1 TOGARAM2 EFNB2 TNFRSF13B PAX5 SGMS2 ARHGAP32 NME4 KIF20B EBF1 FBLN7 MT1E CD82 PARD6A OXNAD1 FCN1 IGF1R KCNMB1 RRM2 NRARP SWAP70 KLF5 WNT7A TSPYL4 ALOX5 TLR5 BCAS4 BCKDK WFIKKN1 CFAP20 ADAMTSL4 ACP5 NFATC4 SDE2 MERTK HLA-DMB DHX9 CD302 APOBR SLC4A10 CKS2 FANCL AP1S3 MAGEF1 SPOCK2 KDM1B ETNK2 GPC2 TCL1A GABARAPL1 SHROOM1 HHEX ALDOC QRSL1 QNG1 RPS26 SHLD3 TSHZ3 CLEC11A CEP76 SLC1A7 IRF2 CNR2 STEAP4 ITGAD SAP30 SHC2 FGFBP2 FPR2 ANKRD50 TP53BP2 ZNF844 SESTD1 HOOK1 TBC1D15 KLHL29 ZNF430 SGK2 LFNG ASGR1 TUBB4A USP9Y TMEM170B NT5DC3 NLGN2 MMP17 PRMT2IP ZNF605 RALGPS2 KCNE3 DNAJC2 MPZL1 TMEM119 CHMP7 GTF2H2C CBL CASP1 CD300H SPSB1 RBBP5 CENPH KLRG1 TG BCAS2 MGAM CATSPER1 NLRC4 F13A1 HLA-DRA CLEC4F SLC25A34 RHOH MNDA VDR SLFN12L GRINA PLBD1 ABCD2 EML6 FGD1 DTX4 CCDC174 RPS6KL1 PHOSPHO1 GALNT12 CLEC4E SH2D3C NUAK1 SEMA6B RHOB CNTNAP2 B3GNT5 BACH1 MT-CO3 TRIM69 GTF2B CRYGS PID1 PIK3CA PLAU IL18RAP BSDC1 DIABLO FFAR2 ZMIZ1 MYO18A HSPB1 HES4 AP4M1 CD74 NGFR NUDCD1 SERPINE1 CHST13 CCDC7 CDKN2AIP HABP4 SHTN1 FOXO3 MTMR6 N4BP3 MEGF6 ZNF473 CCL3L1 IL1RN DCTN6 VENTX ZNF136 ELAPOR2 LIMA1 RNASE2 GPAT2 PAWR MMP9 TMA16 CLMN ADAP2 CXCL16 LRRC32 LYPD3 FLT3LG SCARB1 PLA2G7 RLF VEGFA ZNF417 ZNF250 CFAP36 CCDC43 ZNF697 NUP88 NRG1 LRRC73 EPHX2 ZC3H12C ZNF185 OMG FHL3 SPAG1 CD8A CENPU USP6NL SLC6A13 TRMT10C PTPRO DNAJB4 ARAP3 NCF2 NAF1 IDI1 CAPN5 YEATS4 ZNF154 TLR8 CMTM5 NUFIP1 IL12A QPCT FASTKD2 DBNDD1 EIF3CL CAMK2D PPBP EPB41L5 MID2 COL13A1 AKAP5 ZMYND12 HLA-DPB1 HSPA9 PTGIR AIF1 SLC25A40 BOK ZNF134 EPAS1 SHISA8 FDXR NR2C2AP ZNF614 SESN3 ADTRP CD79B MCAT SERINC2 SYAP1 CEBPD HBEGF TRIQK HIBADH DHODH PIK3IP1 IRF4 SNX30 GAPT JADE3 ODC1 NCF1 IL6 H2AC8 NFIX GAS6 NTSR1 GMPPB DTX3L MT-ND4L BLNK GTPBP1 XAF1 GTPBP4 ERBB2 RPH3A NDUFA11 KIR2DL4 SLC16A7 KLHL26 GPR132 ZFP69 ZNF460 HSPH1 DDIT3 IFT57 TP53INP1 CYBB FAM222A MKI67 ZNF891 TRPV1 FAAH2 SLC35F6 ZNF559 COL18A1 HSPG2 PWP2 TIPARP EIF2AK3 SLC15A3 CLCN4 PGRMC2 HMGCS1 P2RY10 SLC43A2 TMEM243 LPAR1 KLHDC10 APBB2 SLC49A3 PBLD SEC14L2 PFKFB3 CD1A ELL2 DGKK C10orf88 ST14 EAF1 CTLA4 NDST1 TCEANC2 YBX3 PAPLN BATF2 LDHAL6A KCNJ14 LILRA5 MS4A6A IL2RB LILRA2 PPP4R3A FZD1 LCORL AXIN2 MAPK8IP1 HLA-DMA CLDN2 MARCO DSE ADK PZP SEC22C DOLK MSRB1 PTPRK BEND2 MUL1 TKTL1 BRICD5 JAG1 SLC30A1 LARGE1 FRS3 ZXDA VNN2 WDR35 MRPL24 B9D2 PGLYRP2 BACH2 NFKBID RASD2 GBGT1 AMN TNNT1 DYRK3 TMEM150B PHLDB3 CBR1 CPM BORA TASL KCNS1 F2R CTNNA1 COL19A1 ZNF589 DNAH14 PTP4A1 CD83 RNF135 FAR2 EVI5 LONRF3 CDCA7L SLC16A10 TRMO KCTD6 GOLGA5 DYNLL1 DNAI3 FBXO2 SYTL3 LRATD2 H2BC5 CPQ GADD45A C5AR1 TUB ALDH2 ZNF703 MYO1F CLEC17A DCBLD1 ITGA2B RNF157 CHPT1 SYTL2 DOC2B CD180 FGD2 SEMA3B UBXN2B PHF13 OLFM1 SPON2 BLVRB SNRPG KLRK1 MYL9 MGAT5 OPRL1 HSPA6 FRAT1 FAM78A CYP1B1 PELI1 TMEM176B COLQ SLC29A2 MICAL3 TFIP11 GPR171 PRKCZ ADGRG1 RAB34 GOLIM4 TMEM156 DDX47 GNS ZNF667 LST1 TBC1D16 YJU2 HLX CIMIP2A CXCL2 RGS3 SLC33A1 DES OAS1 CA14 CTBP2 LYL1 TUBB1 UBL4A SIPA1L2 SLC16A6 LYST AHCYL1 UBN2 DIPK1B SNX18 CREM OSTM1 GPR101 KLF4 PER1 S100A12 NFE2 USP28 GAB3 IGF2R TCN2 FZR1 ANKRD33B SNRPN FUT7 COBLL1 TMEM187 DNAJA4 DNAJB13 EMX1 ROGDI ADRB1 ZNF587B TREML1 TMEM86A RASL11A MYO1B PLCL1 MCC FCGR1A KIR2DL1 AKAP19 IL4I1 SYN1 PYGL FAM133B CX3CR1 EXTL3 PIGP MT1G RFWD3 GAS7 RAB11FIP1 NID1 TNFRSF1A CDK14 GPX1 C1QA SMYD5 TOP6BL PGBD5 RIN2 LOXL3 ZNF618 LILRB1 DDX24 ZNF689 PAQR8 PNMA3 CYP2S1 RBP7 TMBIM4 CTH ABCC3 INSR CCDC149 COQ10A LIF ZC3H12D CD300LB SIGLEC10 CPNE8 NR1H2 ABHD2 BMF TYROBP FSCN1 JMY SEMA4A LAPTM4B ZSWIM4 RGCC TSPYL5 APOBEC3F RTN1 CD160 SPARC SPNS3 SH3RF1 ARL4C PTGER4 ARL6IP1 PHLDB1 CTSB TRPV4 MYBL1 CARMIL1 PRX TNFRSF8 E2F5 SAV1 AGAP1 MINPP1 STRBP CRYZ GSN FBLN2 RNF217 ACSL1 SNX32 CYBRD1 MED6 UBTD2 RAD51C OAS3 CXCR5 INPP4B SNX22 COL6A1 PDZD4 H1-4 ICAM1 HAUS2 CASS4 LIPA LIN52 RGS9 RECQL4 KIAA0930 PLPP5 HCK FBN2 FZD2 TNFAIP6 ABTB2 ADAM28 MYOF HDAC9 ITPRIPL2 HK3 COL4A3 GRWD1 ARHGAP22 LGALS3 DTHD1 RENBP HK2 SYNPO PBXIP1 SPIN3 CCNB1 GABPB1 RB1 PF4 KCTD15 POLR1C FOSL2 MB21D2 LAT2 MARS2 IPCEF1 KMT5C NASP FLNB TLR1 LRRK2 DUSP8 PPCDC JOSD1 ZNF765 ATAD2 ZNF256 NHS RILP ARAP1 DCPH1 CLEC12A MACROD2 RIDA SLC7A7 OR2B11 RNMT ACP3 SPTB CDA PLAUR ARL3 BMP2K C19orf47 GPR162 FAM153A HAAO CHD1 PXDC1 RHOBTB3 VASH1 LZTS3 MS4A14 MOSPD2 VCAN NAAA KICS2 LY9 NEIL1 ACP2 PIM3 P2RY12 PDK4 CDH3 CHD7 PDGFRB PRPF4 H1-2 MEX3B PLEKHG1 TLR6 STMN1 NECTIN2 RDH10 PRXL2C GIMAP4 CFD KIR2DL3 NRP1 CD163 ZNF43 CXCR4 IQCN TBXAS1 COL9A3 CDKN2C MAP3K21 BCKDHA DPP4 ZNF784 SHISA4 KDM6B ZFHX3 TNFSF13 TXNDC11 DYNC1I2 MYO1C ADGRE2 COLGALT2 PRMT9 RABGEF1 HNMT SLC12A2 SOCS3 B3GAT1 GLB1 KRT10 OSBPL11 TMTC1 RAB27B HCAR2 DYNLT4 PRSS57 CTTN CD3G CTSW EPB41L3 CLEC1B SLC15A2 SLC71A2 ESR1 BEGAIN RPS6KA2 HMOX1 LILRB4 PLEKHG6 SASH1 ADM5 FNDC5 CXCL8 LAIR1 SERPING1 RABIF CREB5 SAPCD2 ZNF213 FASLG LTB IRS2 P2RX5 TNFSF14 FHIT SERPINA1 HSPE1 SMN1 CXXC5 GSDMA EEIG1 CNGA4 PPM1L GIMAP6 CCDC200 ABCG1 H1-0 PDE4A CTSO WEE1 PCTP LYPLA1 ATP1B3 LGALS2 ZNF701 BHLHE40 RAB3IP OSER1 CASZ1 SLC7A5 RCBTB2 SHISA2 GOLGA8R TAMALIN OTUD6B GIMAP8 NOMO3 DDX20 PTGER2 ICOS ARHGAP24 UBE2E2 HAPLN3 HLA-DRB1 FZD7 PLXDC2 ADPRH PODXL TGM2 SLC22A15 KLF1 PF4V1 CD72 SPIRE2 ABI3 CD59 AHR WLS DGAT2 TENM1 LILRA4 HIPK1 ARHGAP18 GRAP CTNND1 FZD3 NEK6 MILR1 ITGAM DNAL1 DCAF12 SV2A RASGEF1B PLK2 OBSCN GPBAR1 LARGE2 PTGES ZBTB34 COL4A2 PBX4 SIPA1L3 ZBTB7B CFAP44 MCEMP1 SMCO4 HPSE UNC5B ERCC6L KYAT1 HSPA8 CD19 CELSR1 CLK4 C10orf105 TNFSF13B SACK1F SNX2 ADNP2 TMEM40 SNX8 SIGLEC7 NMB KIR3DL1 FCGR2B JAKMIP2 RACGAP1 ZNF329 NIPAL4 SLC29A1 SLC2A6 MAP3K9 FADS2 SNX33 MN1 ACOT13 PCNA CCDC184 GLB1L HLA-DQB1 TBC1D31 NUGGC SOX13 SEPTIN4 LILRB3 RAB22A ID3 SEMA4C H3-5 CALHM6 SRC COX6A1 TSPOAP1 SIRPB2 POMZP3 AKAP6 GYS1 DEFA3 JAG2 RAE1 LAMA5 NHSL2 WFS1 LMNA STAP1 SLC4A3 TOE1 DSC2 CD40 ABCB4 TNFSF10 NR1D1 PDGFD PODN DACT1 DTX3 TIFA NR4A3 KANSL2 PLEKHG5 NPAS2 JAM3 DPYSL2 ADAM19 HLA-DPA1 NREP PAM16 CERCAM PNPLA7 MYBL2 C12orf42 FUCA2 FCGR3B ZDHHC23 GCA GLTP IL17RC GOLM1 ZNRF1 DENND5B CTSL ATP5PO LMO7 EVA1B ZEB1 GNAZ NOP2 CD14 HCAR3 TARS1 PIM2 CYP2D6 G3BP2 CEACAM4 MYOM1 RPS29 NAGA AMPD3 PGAP1 ERVK3-1 ZNF678 MOB4 SGCD SNX21 CCSER1 RRM1 ZNF331 CD37 HLA-DOA NFE2L3 SLC37A2 STX7 AMPD2 PAPSS2 P2RY2 WDR55 CCR5 ARK2C HPS3 USP2 SEMA7A CD70 ABTB3 NT5E LRG1 CNTLN WARS1 SETD7 SLC29A3 ZNF25 PADI4 TST NR4A2 LIG4 LMTK1 ZNF14 ARPC5 S100A8 TMEM126A DOHH MMP25 LTK SEMA3C PNKD ZNF710 MSRB2 CAP1 ATP10D ADD2 BEST1 CACNA1F ARFIP1 CD36 CACFD1 GP9 CC2D2A QRICH2 SGCE FCER2 GPX3 NOG PMEPA1 CORO2B FCER1A ENG RHOC HARBI1 PRAM1 AK5 TNK1 SHF SYK C3AR1 CRY2 ALDH1A1 PDE4D SSBP2 CRISPLD2 SERPINB2 DDX11 SLC5A3 PPP1R18 SMN2 PLEKHG3 IGF2BP2 GPRASP1 TUBB3 IBA57 QSOX2 FADS1 TRIM35 NINJ1 GNG7 HEATR5A SAMD9L LDHD AGPAT5 SORT1 C4orf50 BST1 TMEM52B TCF4 TPST1 IL18R1 LAMB2 SIRPG EGR4 FAM217B MT-ATP6 DDR1 ALKAL2 YPEL5 CDC25C ZMAT1 ZNF675 PANK1 MYO6 TMPPE CRIP2 GGACT KIF23 CCDC191 SLC24A4 FGR TULP2 SPINT1 SELENOS FAM53C SLC39A14 THBS1 JDP2 CSKMT LY86 TMEM86B TSC22D3 CCR1 DNASE2 CACNA1I TOB2 LRRC56 EVI2A PEG10 PPP1R26 CCL20 CHST14 PDCD4 SLC16A3 TMEM154 BRI3 FKBP4 ADAMDEC1 PRPS1 AGO4 RAB32 POLR3E SCD5 ZNF880 GZMA PPP1R3D ORM1 ARHGEF28 TRIM13 RAB44 ARPIN MARCHF1 PLXNA4 SCRN1 TPPP MGLL SLC36A3 C1orf198 CRYBG3 GLRX CDH23 MT-CO1 MID1IP1 NBL1 HIC1 COL9A2 TDRD9 EPHA2 TMOD2 CA6 TNFAIP3 SCO2 OSR2 HLA-DRB5 PEAR1 LGALS9C NFIC CCR4 KHDRBS2 SLC33A2 CCDC141 NELL2 SLC16A1 MTNAP1 SOCS2 IMPA2 FTL PCDH9 LPCAT1 GOLGA8O MYORG GAB2 ELP3 METTL15 CFP CD9 PPP1R2C DHFR GNG11 ZMYND10 VPS37B BANK1 KLF6 NFAM1 FCRL2 MAD2L1BP LILRB2 YJEFN3 TP53INP2 ITM2C ADGRE1 RASGRP4 NEXN HIVEP3 ZDBF2 NLRP6 NEDD4 GASK1B PSEN2 THBD HSPA1B PPP1R3F FAM20C CPVL CD300LF MRM3 MLF1 SERPINI1 BCKDHB SCAI TRIB1 MS4A7 DIAPH3 IFI44L OLIG1 MED26 HEBP1 ID1 PDE4C WDR27 FGD4 SAMD4A F5 VSIG1 PHLPP1 RASD1 PHF5A CLEC7A PTPRS TTC22 BASP1 WDR47 SCLT1 B4GALT6 TMEM127 LPCAT2 ITGA3 CSF1R BTG2 CEP170B JCHAIN PGM5 PDCD1 HIP1 PDLIM7 SH3BGRL2 ZDHHC1 TFB2M ZNF273 EFCAB12 PRDM4 HOXC4 PHACTR1 BCLAF1P2 MARCKSL1 SLCO4A1 CD1D CTSC OTOF CCDC146 HOMER3 HES1 SLA2 GSKIP RETREG1 SLC17A7 RFLNA TGFA POFUT4 SLC36A1 GK CLSPN MYCL MATN1 ARID5A ARHGEF10L STAC3 SUSD2 ATP9A RELB NOP58 SEMA6C PTAFR ZNF773 TIMP2 HIP1R LAMC1 SLC22A23 PTCH1 SCART1 RGS18 SNX29 GPR157 MPEG1 SLC4A4 CSF2RB HLA-DQA2 TLN1 IFNGR2 SLX4IP ZNF529 ICMT PADI2 NSMCE3 BCAT1 TIMM23 TCAIM UNC5A CD8B PCDHGA9 SAP30BP TEAD2 METTL4 ASIC3 RNF13 SLC27A3 DYNC2I2 CD300E MT-CO2 ASAH1 TIPE2 DUSP14 TICAM1 GPR18 CORO6 GSTM3 PLXNC1 SMIM14 MTFR2 GPNMB UBQLN4 FASN NINL G0S2 OTUD7B LMO2 PIP4P2 NOTCH4 SH2D2A CPT1A AREG ATP13A3 SQLE GALR2 SPHK1 ADARB1 CKAP4 IDH1 THEMIS MVK SEL1L3 TNFRSF21 MGST1 MAP9 S1PR3 LAIR2 TNS1 PTGDS LSR PRDX1 MED9 PIGM ARSJ AOAH XCL1 SLC31A1 CLEC10A DAB2 NQO1 DPH3 SH2D1B GNB4 MAPRE3 FCRL6 CAVIN2 VMO1 BCL7A FLT3 RAB31 ZNF813 SLC14A1 XRCC4 ZNF469 CHRNA2 ASF1B PERP FFAR3 CDKN1C ARMH1 ARC TNNT3 SHMT1 SLC35E4 JUP ABHD6 TIMP1 LACC1 COL5A3 MRPS22 MEGF9 MRAS SMIM11 IGFBP4 TOR4A HOXB4 PILRA ZNF350 EIF4E3 NCS1 PIM1 CDK6 PATJ TLR7 CBLN3 LILRA1 CPPED1 TAPT1 VNN1 LILRB5 MYLK RRM2B FCGR3A NCR1 DNAAF1 ZSWIM1 KLRD1 GPR84 RNF39 CXCR2 PLEK2 SERF1B VMA12 TSPAN13 EIF3C SNAI1 FAM111B CHCHD7 RIN1 MRPS18A CD93 PRSS23 ZNF595 HSPA1A DAPK1 ALDH3B1 FBXO21 SCN11A RBM48 FAM167A RPS17 DAGLA GSPT2 SLC7A1 GNAL EDA NLN ZNF776 HAVCR2 TALDO1 SNCA BNC2 L1CAM STRADB LGR6 PGBD2 FFAR1 SERPINH1 SUSD4 NDUFA8 EMC9 MZB1 TNXB TLR2 RASGRP3 LDAH SCN3A POLR1H PDE6G C1orf162 WARS2 FBXW7 JKAMP PRICKLE3 ESS2 PVR TBC1D3D CD274 KLRC1 PTGDR MITF TCF7L2 KCNMA1 DST ZC2HC1A DLL1 GIMAP5 SRA1 LGMN GADD45G PALLD NIBAN3 ZNF831 ARSG SLC39A8 CMKLR1 FCGR2A IRAK2 LY75 VANGL1 MFSD1 SKI STX6 LENG8 KLHL14 TNNI2 CCDC18 RNF139 KCNH8 POU2AF1 PRF1 IRAK3 RNASE6 BAG3 HVCN1 GATA1 TMEM176A NFKBIE MT-ATP8 IRF8 CENPC MRC2 KIAA0513 PHLDA2 PLOD1 TKTL2 SIRPA GM2A DGKG B4GALNT4 SNX27 PINX1 MAP1A GUCD1 MMP23B TMEM171 SLC25A20 FTH1 LAMB3 MRPL38 GOLGA8N FNIP2 MRPL47 CEP126 TEX14 NRIP1 A2M KRT72 WDR4 CMC1 DSCC1 KLHL25 NCAM1 DUSP4 SLC26A2 PPARA UGDH MC1R PARM1 ZFP14 GPR183 BCL3 POLR2J3 CD300A OSM SLC22A4 ZBTB32 PPT2 RASL11B MAFA IFITM10 CFAP210 SEC14L5 CCDC50 DENND4A CFH SULF2 PIK3AP1 SPEG TZMP1 CIB3 IL32 SPIB GSTO1 CROCC2 GPR35 BPGM ADM MCF2L RHOV DDI2 PSRC1 SNAPC3 ICOSLG MKKS SERPINF1 ARHGEF3 SOX15 SIGLEC1 P2RX1 ZNF821 CTSS LTBR DOK3 ADGRG5 GZMK BCORL1 RAB30 TAF5 ARIH1 MAL GAS2L1 STARD8 SLC5A6 PHF23 IFI30 COL1A1 SLC4A8 USP36 ZMYND15 SULT1B1 TSPYL2 CYP27A1 ZNF441 TPD52 CYB5A CCND1 DRAM1 L3MBTL4 SCIMP UTS2 SPATS2L ZNF10 CXCR3 GAB1 CD200 SAFB2 RUVBL2 MATCAP2 CORO7 RANBP2 FCHO2 SNAP29 METAP1D MRPL18 TSHZ2 HRH2 HUS1B SNAI3 CLMB PIK3R3 THEMIS2 SLC2A3 DHCR7 TEX30 MICOS10 FAM229A SLC46A2 IQSEC2 DTX1 CCR7 HEATR9 KRT86 POFUT3 SNX9 ACKR3 SLC1A4 CDK20 TRABD2A EOMES AMIGO1 GPR141 FCRL5 SLFN5 C5AR2 FBP1 PRKCG HAL INPP4A GZF1 TTYH3 RLIM ORAI3 LYN IL2RA MYADM RNF125 HMGN5 ULK2 SMAP2 ADCY9 NCAPH2 VPREB3 ANKRD37 PLXNB2 GNA12 ZNF586 ADGRG3 ZNG1F CHST2 MPIG6B NMUR1 SC5D CPNE2 FUT8 IL1A ZNF81 SIGLEC9 GOLGA7B PPP1CB NEU4 IL1R1 HSD17B4 NME8 CD244 PROK2 MAIP1 HOXB2 ELOVL6 FPR1 GCSAM TWNK MYO7B ACVR2B MT-ND3 UCP3 DEXI RHBDD2 TSLIG2 GRK3 MAF HSPD1 H2AC20 GPN1 EMC8 MATR3 NHLRC3 EPHB2 RUFY4 MFHAS1 S100B MLC1 SIRPB1 DNASE1 TCTN1 CLEC12B AUTS2 ZNF324 PECAM1 ASCL2 MS4A1 RXRA

Column: 43587_2023_379_MOESM2_ESM.xlsx-Supplementary_Table_5-Unnamed_6
Caption: young and old individuals after inactivated SARS-CoV-2 vaccine administration, we recruited a cohort of **1**  Supplementary Tables 1–10
Genes (109): H2AC13 UBE2S FOS GNLY TYMS TXNIP KPNA2 H2AC6 NFKBIA IL7R HSPA1B STMN1 HSP90AA1 GZMA H1-5 SAMHD1 TNFSF10 CENPF CDKN3 LTB HILPDA CCR7 TNFAIP3 FGFBP2 FGF11 CCNB2 MAL PCNA NASP CALHM6 GINS2 CSKMT REG4 IFITM2 IL13 TUBB4B LGALS1 HLA-DPA1 STAT1 CISH TNFRSF4 NR4A2 HSPH1 CKS1B ZFP36 H2BC11 RPS26 CST7 GZMB DUT HMGB2 GZMK GADD45B DLGAP5 TOP2A CSF2 HLA-DRA CCL4 HELLS HSPB1 MCM7 MT1X IFITM1 JUN UBE2C TK1 MCM3 KLRD1 ANXA1 RGS1 DHFR SLC2A3 PTTG1 IL2RA XCL1 EVL IRF1 H3C2 LAYN DNAJB1 KLRB1 NFKBIZ ARL6IP1 CCL5 GPI CD82 XCL2 TUBA1B CCNB1 RRM2 BNIP3 HLA-DRB1 CDC20 BHLHE40 HLA-DQA1 CD69 ASPM H4C3 ENO1 TNFRSF18 TUBB CD74 JUNB NKG7 HSPA1A DUSP1 LRRN3 IFNG HLA-DRB5
